Paper: PMC12642227
Gene lists read by software from the paper's tables and supplementary files (Rummagene). Names were converted to human gene symbols, whatever the organism studied; row order is not kept.

Column: media-3.xlsx-D14_CTRLvsBSCL2-ID
Genes (973): PIK3IP1, HSPG2, EGR1, C1QTNF1, CCDC80, TOMM34, ELOVL6, FMOD, SOS1, MGAT1, WNT5B, HSP90AA1, PLEKHO2, HTRA1, PCYOX1, HNRNPF, FZD7, NR4A2, ANXA1, RRP12, PELP1, MYH14, CDCP1, MRAP, TF, FLOT1, PLA2G2A, BSCL2, IGFBP2, ARSI, ENAH, CPE, CHI3L2, SAT1, DUSP6, IL6, OLFML3, ALDH18A1, DUSP4, SLC7A10, MT-ND1, ATP10A, PLD3, EPB41L1, MAN1A1, PLCXD1, AKR1C2, CDH23, TM7SF2, CD81, ACACA, FXYD1, PRDX6, COL3A1, MYL9, DCBLD2, ITGA7, MGST1, RHBDF2, IL1R1, PRXL2A, PEG10, SOX4, RETSAT, TPST2, PCDHGC3, PKDCC, ADIPOR2, BCL6, CFD, ID3, MEST, CALB2, ANGPTL4, GNS, CCN4, S1PR3, DEPP1, LTBP2, FKBP9, KCNIP2, PRKAR2B, LAMB1, WBP1, RANGAP1, PDGFRB, SRXN1, SORCS2, SORBS1, CARHSP1, ME3, SLC19A3, APOE, ITGAV, COL1A1, CCT4, HOOK2, DLAT, THBS2, UBR4, PRCP, SERPINF1, SLC3A2, GNG12, CLCA2, CLMN, FZD4, FUS, TMC6, SURF4, CTDSP2, PCOLCE, MYCBP2, DTX1, LYPD1, CCT5, RPN2, ALKBH5, SOCS3, MME, CTHRC1, MDFIC, PFKFB4, ITGA10, CEBPZ, TP53INP2, NPC1, ALPL, SEMA3C, NARS1, WDR3, RCC1, CKAP4, LPIN1, PEBP1, AP3B2, ZNF664, BTG1, HCAR2, CCR1, LGR4, CKB, TYRO3, KDELR3, PSAP, SLC38A10, CHRD, MGAT2, CHMP1B, PALM, PLXND1, FDPS, DMKN, MMAB, TMEM135, KCNK3, CPXM1, COL5A2, TOM1L2, FADS3, MID1IP1, BAG2, KLHL21, TNFRSF12A, LSS, MAT2A, MT-ND3, SUN2, CSAD, SCRIB, TSR1, PKD1L2, NUCLEOLIN, FKBP4, ADAMTSL4, TMBIM1, CCN2, SLC25A1, SACK1H, PDIA5, ABCG1, UCK2, EHBP1, SUPT5H, PNPLA7, ITGA11, TMEM45A, MYO1C, CLU, MGLL, RETREG1, RARRES2, MGP, FAM114A1, GPC4, IDH2, HSP90AB1, EEF2, ACAT2, ADGRL1, GPT2, NID1, CCN5, TFAP4, CCDC69, PIM1, PDE3B, CAT, KDELR2, ITIH1, SUSD2, DHCR7, BTD, EFEMP1, HCAR1, KIAA0040, EMC10, LRPAP1, A2M, IGFBP7, ARL8B, H2BC21, FBN2, OLFML2B, MYH10, FLNC, RIN1, ZNF385A, THY1, AIFM2, GTPBP4, GHR, CDH22, NIFK, UBALD2, F11R, TMEM176A, AXL, MPC2, GPX3, ANXA6, RDH5, AKR1B1, TECR, SCRN2, STON1-GTF2A1L, PLIN5, SLC7A1, IDH1, UGP2, GLRX, RASD1, PNKD, RASSF4, ASAH1, C14orf180, IGF2, UBE2H, ACOT1, VCAN, DDX27, MTHFD1, GDE1, PAPPA, RHOBTB3, PNPLA2, MAGED1, KLB, FABP7, RTN3, LAIR1, MFAP4, MYO1E, SPARC, ADAMTS9, PLIN1, OSBPL3, GNPDA1, GAS6, CD46, PTBP1, SHC1, ACHE, PTX3, ALDH2, MT-ND6, ADIPOQ, NPR1, PCYT2, MMP8, SLC29A4, LSP1, PNPLA3, TTYH3, MTHFD2, COL9A2, COL14A1, COL27A1, SYT17, HS6ST1, FKBP10, DHX34, EMILIN2, ZNF436, HMGA2, GREM2, TCAF1, HP, PHLDA1, LGMN, HDLBP, ITGBL1, NR2F6, TSPAN14, CXCL12, GBP1, SOD3, SSRP1, QPRT, SCARB1, MMP15, LIPE, THRSP, AATF, NR1H3, SYN2, RND3, ECHS1, ID4, FHL2, CST3, LGALS3BP, PDIA3, CARD10, SET, TRIM25, HADH, RBP4, PXDN, SPRY1, AKAP1, PABPC1L, SLC25A51, DGAT2, PCOLCE2, MMP19, RRS1, PREB, GLUL, C6, ARRB1, ACY1, WBP2, MTMR10, DTX4, TXNIP, SVEP1, FNDC3B, NNAT, TGFBI, ALDH6A1, TTLL12, ADIRF, SPOCK1, MFGE8, SH3PXD2A, NR4A3, CYB5R3, LVRN, SMAD3, ATXN1, ENC1, RGL1, MATR3, MRAS, CDO1, SLC16A3, PLAAT3, PLIN4, COL5A3, SRSF7, RSL1D1, CYP1B1, NOLC1, SHMT1, CS, AOC2, GPT, STIP1, ACADS, PTPRF, CHL1, PDHB, LAMA5, AGT, TMEM165, SINHCAF, CYB5A, SLC25A10, ALDH3A2, PFKFB1, LUM, HMGCS1, NOP56, TBC1D2B, DKK1, MATN2, PDK1, MYOF, PODN, KRT16, MCCC1, LBP, FBLN5, MARCO, CPZ, SLC43A3, HLA-C, IL11, PA2G4, HACD2, PTMS, SRPX, ARNT2, ISLR, RRBP1, NABP1, PLAAT5, ACO1, GNG2, CPQ, DAP, SPON1, CFI, SIRT2, PPARG, MEX3D, FZD1, BHLHE40, SDC2, SARS1, H1-0, SYT11, SERPINB2, GLIPR2, SBNO2, BMP1, ADAM12, ENG, PRSS23, GABRE, ITM2B, NOB1, CBX6, SRPX2, COL18A1, THBD, NCDN, CCDC92, ALDH1A3, CADM3, PYGL, NR1D1, PGRMC1, CHRDL1, MVD, RNF150, WNT5A, APBB1IP, ACOX1, VKORC1L1, MYOM1, COL6A1, TSPO, P3H1, CEBPB, SRSF3, RRAS, MYZAP, ARL6IP5, HSPA2, KPNA4, ERAP1, IFNGR2, COL1A2, NUAK1, ANO8, ERV3-1, ORMDL3, CES1, MT-CO3, COL6A3, ADAMTS7, TMT1A, DENND5A, ABCC2, SNTA1, ADCY5, ABCA1, CHPF2, ODC1, PGD, CAD, COL16A1, PLAT, ACKR4, OLFML1, SULF2, MYLK, CHPF, ZNFX1, GYPC, ADAMTS10, HEPH, ECH1, COL4A2, FABP5, FASTKD2, ADCY6, CDC42EP4, IGFBP3, CAMK1, SEMA5A, ILRUN, ATP1A2, LEP, AK4, CPB1, CDKN2B, SCD, SLC2A4RG, ITGA3, MYC, PC, MCAM, COL21A1, MT1X, CRIM1, STMN2, SLC2A5, ITGA8, TMEM140, ACSL1, FBLN1, COL4A5, RET, SERINC2, HSPA8, LGALS9, LOC102724560, TIMP3, HADHA, TENM4, AK1, TFPI2, WBP1L, CLDN11, ECM2, MLXIPL, ALDH4A1, XRCC5, FAM89A, TAGLN, PPP1R1A, SHANK3, PPP2R1B, EPHX1, CERCAM, P4HA2, MXD4, SLC2A4, DHRS3, WDR43, SLC7A6, FSTL1, RTN4RL1, CCT7, VCP, JADE2, FABP4, CHST3, ACTR3, KCNE4, P4HA1, ZNF106, DBI, EFS, LTF, DLC1, APOD, LRRFIP1, AKR1C1, PLXNA3, APOC1, GPAM, MAN2B1, DIXDC1, NAMPT, PRELP, PRRX1, CIDEC, ASNS, GPR153, DSE, WDR1, CITED4, WDR74, PPP2R5A, NID2, KLHDC8B, TBX3, CCND3, TMEM123, TCN2, PRUNE2, GALNS, LAMB2, RCN3, ALS2CL, LAMA2, C4A, FAM219B, STON1, CHP1, SIK2, CPM, MT-ND2, ZCCHC24, TKT, FTL, PCK1, PTGER4, PNRC1, SLC2A1, OSMR, MT1E, SYNPO, HSPA9, QSOX1, ABCC6, MXRA5, TRIB3, HMCN1, G6PD, H2AZ1, ACVR1C, EFEMP2, FAM219A, DDX21, CNTNAP1, TNS3, MAN2B2, SQSTM1, MTURN, ASPH, AOC3, TSKU, TRARG1, COTL1, KDM4B, PDCD11, FABP3, PEX11A, NMUR1, HK1, ENPP2, LRFN4, CCDC86, SYNE3, RNH1, MLPH, NATD1, AHNAK2, IMPDH2, EIF4A1, LOXL3, SYNM, KCND3, KANK1, APLP2, EIF4EBP2, ATP9A, MAFB, KLF15, SLC20A1, PRG4, COMP, OS9, SNX9, CD99, ECHDC1, SLC27A3, H1-2, VKORC1, TMEM37, YARS1, GPX4, SLC6A15, GLG1, NPC2, ITIH5, TPST1, AKR1C3, APMAP, SERPING1, SLC29A1, IVD, FASN, PRRT4, ACOT2, SCUBE3, AGPAT2, SERPINH1, LAMC1, AQP7, BPIFB4, SERPINE2, ITPRIP, IRAK1, UTP14A, ALDH16A1, CYBRD1, HMOX1, ADGRB2, G0S2, SLC39A14, SLC7A5, CD248, AEBP1, INSIG1, CFH, NOC2L, ARL4C, PHKG1, ACTA2, C3, TMEM176B, THBS1, SELENOP, OLFM2, PLA2G6, HNRNPU, LBHD1, DECR1, PTGDS, DCN, STAT5A, CD36, SMTN, LARS1, FNDC4, GYG2, MAP2K3, SLC22A3, EVL, EMILIN1, DDX56, GGCX, SEMA3G, NOP2, SELENBP1, PDGFD, SOX18, LARP1, SLC1A3, AZGP1, ABCF2-H2BK1, COL7A1, ATP2B1, CALCRL, FURIN, PDK4, C1S, TALDO1, NPM1, ELN, CNTFR, SNN, ACACB, HTRA3, FPGS, C7, GPER1, TSPAN13, LPL, BOK, PHTF1, RECK, HNRNPC, TRIM28, TNXB, PPIB, CDKN2C, CD151, MYO7B, PLEKHH3, TWNK, TNFRSF21, ST6GALNAC6, LOX, PODNL1, ALDOA, HAS2, ZNF503, MPC1, TTC3, ENGASE, HSPB2, LMCD1, GSN, KLHL25, LPCAT3, SPTAN1, HSPA12A, GFPT1, SMOC2, UCP2, COL11A1, NHLRC3, TNC, LGALS12, B4GALT5, SLC38A1, TRMT1, DKC1, RNASE4, CEMIP, NKD2, SLC43A2, PTGS1, LOC124905135, AACS, SF3B2, CREB3L1, BTG2, ZNF395, LYNX1, PLXNA4, GRK3, GPD1, FADS1, EIF3D, SLIT3, TLCD2, TRAM2, MTARC1, SYPL1, ME1, MARS1, LOXL2, PFKFB3, ITPR3, MOGS, PLTP, DHCR24, SOD2, LAMB3, COL15A1, COL4A1, PPP1R1B, GTF2I, FADS2, CPT1A, ACSL5, ELOVL5, CEBPA, AMOTL1, CREG1, PDLIM7, ADH4, TARS1, PBXIP1, NUCB1, ACSS2, SORT1, MDM2, PDIA6, FOSL1, TES, BGN, MRC2, LDLR, CAVIN2, BNIP3L, C1R, SDC3, RAN, TAP2, MSMO1, PLOD1, RXRA, PLXNA1, HSD17B12, AQP3, VWA1, PTGER3, CXCL6, KCNE3, SRGAP1, PCSK9, EBP, STC2, CD302, GGT5, FCGRT, GALNT2, MPST, LAMA4, RIPOR3, OLFML2A, ANGPT2, LRP1, YWHAZ, LTBP3, VAC14, ACLY, THEM6, IL33, CDKN1C, MT-CO1, CEMIP2, HILPDA, ADAMTS12, LOC110384692, P4HB, PGK1, PIEZO1, TMEM132C, JARID2, DPT, ASPNAT, FBLN2, SLC30A1, LRIG1, EIF4A2, TSPAN3, SREBF1, UNC13B, TMEM170B, SAR1A, APCDD1, SMIM3, LRRN4CL, NCOA4, CSPG4, HK2, CD14, HLA-DMA, STAT3, ATP8B4, CCT3, MASP1, MFAP5, COL6A2, DNTTIP2, TEAD2, PDIA4, CTSL, IGFBP4, ALDH1L1, SLC16A7, NOP16, STARD4, MEGF8, ABCD2, COL5A1, AOX1, FAM107B, ACSF2, TST, POR, DPP4, NSDHL

Column: media-3.xlsx-CTRL_D7vsD14-ID
Genes (38): ACACB, GLUL, FKBP5, APCDD1, LMO3, AGT, LDHD, ATP1A2, MAP2K6, HIF3A, RP1, THEMIS2, DCXR, SYN2, OSR2, CA2, CHST2, ADISSP, PDE8B, CILP, HPD, ZBTB16, AFAP1L1, SRCIN1, GPX3, ZBED3, SCARA5, MRO, PER1, VEGFD, MAOA, RASL10B, CNR1, TIMP4, ALDH1L1, GPT, PTK2B, COL4A6
